Paper: PMC10849790 (part 6 of 7)
Source: Rummagene, which extracts columns of genes from supplementary tables. Genes are given as human symbols even where the study used another organism, and not in the table's order.

Column: CPR-57-e13545-s005.xlsx-myoblast2_vs_myoblast3SJ_expres-gene_short_name
Genes (512): UQCRHL, RPL3, TNNC1, MT4, DNAJC2, PSMC3, SYNCRIP, TPT1, URM1, PSMD7, TNNI2, NMRK2, GCLM, FDPS, ARPC4, POLR2F, COX6A1, HNRNPDL, LAMTOR5, TPM1, CAVIN4, NME2, POMP, GPC1, PPFIBP1, RPSA2, CCT2, EIF3E, PSMA5, ATOX1, NIP7, UBA52, NDFIP1, MBNL3, RPL35, GADD45A, CCT6A, PNISR, COX4I1, ATP5MF, POLR2L, RPLP0, CBX3, BRI3, MRPL9, KPNB1, RDX, RPLP2, PSMD2, RPS29, NDUFB7, RSL24D1, SUB1, BRD2, MRPL57, DDX5, HSBP1, RPL38, ALYREF, ZNF593, RPS10, RPL24, EIF3M, NUCKS1, RPS15A, EIF3J, PSMB7, NCOR2, MDH2, NDUFS8, ANXA2, PPIL1, MICOS10, ATP5PF, PMP22, PSMC6, HNRNPR, TOMM7, RPL32, PSMB3, RPS7, ATP5MJ, RPL35A, RPL29, ATP5PB, TBL1X, CAPZA1, CALM1, STMN1, PGLS, CD99, S100A6, ACTN2, ZC3H15, TNNT3, EIF5, HSPA8, EIF3A, EIF3H, CAPZB, RPL36, RPL19, MRPS21, RPS19, HSP90AA1, EEF1A1, SSR2, TPM2, NDUFB1, EIF2S2, CHMP4B, PFDN2, NUS1, CSRP1, ATOH8, PSMA7, COX5B, EEF2, MDK, NOP58, CHCHD10, RPLP1, NDUFB4, H3-3B, MANF, RPN1, GLRX5, GADD45B, H2AZ1, CRYAB, EIF3F, GNL3, TMSB4X, IMPDH2, CWC15, THOC7, COX7C, COX17, UQCRB, LAMTOR2, PRDX3, ROMO1, EIF1AX, NDUFB10, HSP90B1, RPL23A, TRA2B, MICOS13, EPRS1, PSMC2, RPL12, PTP4A2, SERP1, ATP5F1C, RPS15, HDAC2, TOMM6, PDGFD, APLP2, ATP5MC3, RPS12, RPS2, SFPQ, ILF2, DES, RPS21, MAPRE1, FXR1, VIM, TNNT2, CANX, ACTA1, ANKRD1, NDUFA8, RAB7A, PRDX1, RPL23, NEXN, RBX1, SLIRP, FKBP3, PNRC1, ETFA, NPM1, ZNF207, HMGB3, EIF5A2, FAU, ATP5MC1, MRPL43, RPL27, PHLDA2, PFDN5, NDUFS5, PSMA4, ZNF706, NDUFS4, PFDN6, RPL36AL, NDUFB6, CCT5, ATP5F1D, PDIA3, H3-5, MRTO4, TIMM13, RPL18A, DNAJA2, U2AF1, AKAP9, GPX4, GHITM, YBX1, BASP1, PSMD1, DNAJC8, NOP16, GNG5, RBM38, ALDOC, RANBP1, VDAC2, ACTB, ITGB1, RPL22L1, PRELID1, C1QBP, TIMP2, CACYBP, DAD1, TRIM55, BZW2, MRPL28, UQCR11, NDUFA5, NDUFB8, TPM3, SLC25A5, UBL5, HYPK, CHURC1, EIF3L, ATP5F1B, RPS14, LLPH, NDUFAB1, MYL12A, CDKN1B, CD47, RPS6, DBI, RALBP1, TIMM17B, GAPDH, PSMD12, RPL15, NDUFV3, ACTG1, ATP5PD, MYL11, DKC1, NDUFS3, HDGF, UQCRC2, SAP18, SEC61B, RPL34, HSP90AB1, RPS20, LMNA, SUMO2, MRPL35, NCAM1, VCP, PPDPF, MYOZ2, SNRPF, BIN1, ERH, SAT1, CSRP2, EIF1, TIMM10, PRRC2C, ATP5MK, PPIG, RPL9, SNRPD1, TNNC2, ATP6V0C, DNAJC7, AIMP1, LDHB, RPL11, MRPL33, CYCS, SPCS1, ATP1A1, PPP1CA, EIF5B, RPS11, NDUFB5, JPT1, RAB6A, ID1, ARPC2, NDUFS7, TBCA, PABPC1, SNRPD3, TMSB15B, NOP56, BCAP31, YWHAB, RPL21, EBNA1BP2, ACTC1, KPNA4, BTF3, RPL31, RPS23, SVBP, AARS1, FTH1, IPO7, COXFA4, DLGAP4, NDUFB2, TCP1, SPCS3, COL1A1, NUDT16L1, RPL39L, KARS1, GTPBP4, PSMB2, EIF3D, RPL37, RPL13, FXYD6, RAN, SLC25A3, ATP5ME, RACK1, PPIA, BSG, ADH4, NPM3, ATIC, SNRPE, RPL10A, PSMA6, ATRX, HNRNPAB, USO1, RPL7L1, ARCN1, EEF1A2, TNNT1, PPIB, SMARCE1, PACSIN3, BTF3L4, DSTN, MRPL12, CD81, RPL14, COL4A1, RPL37A, RBM24, SEC61G, FAM133B, SKP1, EIF4EBP1, SRP9, RPS16, RPS8, SPTBN1, MAGOH, COX7A2, H2AZ2, RPL4, TGFB2, RPS13, HINT2, COX7B, HSPD1, MYBPHL, CALM2, PSMD3, RPS17, RPL22, RPL6, TCF12, CDH15, NOP53, NDUFA10, PPA1, PSMB1, PSMB4, GSTM3, SRSF7, WDR3, HNRNPU, CCT8, SET, RPL7A, RAB1B, STMP1, TCOF1, RPL7, ASNS, ENO1, EIF3G, PSMA3, RBIS, NHP2, SMDT1, SSBP1, RPL27A, ACAD9, CDV3, RPL26L1, SPTAN1, BZW1, ANP32B, HMGB1, COX5A, TPI1, NAP1L1, NSA2, RAD23A, UQCR10, FERMT2, SDHAF2, HNRNPH2, PGK2, HNRNPA2B1, HNRNPA1, UQCRQ, SSB, PSMA2, NDUFC2, TXN, CCND1, TMED10, HSPE1, YBX3, RPL5, TXNDC17, HNRNPH3, RPS28, TMEM9B, UQCRC1, PSMC5, CDC5L, HSPB1, EIF4G2, SERBP1, EEF1D, CST3, DYNC1H1, GPI, EDF1, TNNI1, RNH1, FKBP1A, SNRPN, MYH9, PHB1, POLR2E, EIF2S3, SOD1, RPS3, MCTS1, THRAP3, RPL30, PSMD4, NDUFA13, EEF1B2, S100A10, RPS24, NASP, NUCLEOLIN, TAX1BP1, TOMM20, COX6C, PSMB6, RPL8, BUD31, NDUFA6, COL5A1, MYH15, RPS27A, MRPL51, NTMT1, EIF3I, NDUFB3, MRAS, EIF2S1, SNAPIN, FABP3, MYL1, HNRNPA3, RPS4Y1, RPS3A, PIN4, CKB, TMEM258, OCM2, RPL17, PNN

Column: CPR-57-e13545-s005.xlsx-myoblast2_vs_myoblast3SJ_expres-label
Genes (16): NOP56, PMP22, TPM3, ZC3H15, DNAJC7, TBL1X, PSMD12, GNL3, CCND1, TPM2, CAPZB, CCT8, EBNA1BP2, NCAM1, CDC5L, RPS24

Column: CPR-57-e13545-s005.xlsx-myoblast2_vs_myocyteSJ_expressi-gene_short_name
Genes (550): PPIB, NASP, PRPF40A, COL1A1, MYH9, RPL23, ACTC1, PTP4A2, NAP1L1, CSNK2A1, LYAR, PUM1, UCHL5, RPS16, SMDT1, HMGB1, SPCS3, ATP5PF, RBM10, GLRX5, FAM133B, RPS10, RPL8, EBNA1BP2, GAPDH, TOMM40L, DBI, RBM24, TCF12, SPTBN1, POMP, CBX3, SLC25A5, CHMP4B, TIMP2, GNL3, PPIG, HSPD1, NDUFA8, HSPA9, ANP32B, RAB6A, NUS1, POLR2F, SYNCRIP, VAPB, NDUFS7, ARPC2, TMEM258, RPL37A, EIF3G, ATP5MC1, UQCR11, TXNDC17, RPS4Y1, NDUFV2, MRPS21, ZNF706, CKB, HNRNPDL, RPL7L1, SERP1, NDUFS5, DAD1, PRRC2C, NIP7, APLP2, MRAS, PGK2, LMNA, NOP58, HDAC2, PIN4, PSMD6, SSR2, AKAP9, BRD2, HSPE1, SNU13, SPTAN1, GPC1, YBX1, TIMM13, SVBP, RPL21, RBM38, AARS1, RPL26L1, EIF6, RPL14, NDUFB8, JPT1, SNRPN, LLPH, PLOD1, PRELID1, CDC5L, TCOF1, NHP2, FXYD6, ALYREF, HSPB1, TMED10, RPS2, CSRP2, PSMA2, MCTS1, RPS3, SNAPIN, CANX, UQCRC1, NDUFV3, COXFA4, RPS11, PPFIBP1, DNAJC2, NOP56, MYOD1, PENK, ILF2, RPL23A, SET, DLGAP4, NDUFB1, BTF3, COX4I1, CWC15, RPL12, PAIP2B, BASP1, HINT2, RPL31, RPL24, RPSA2, CCT6A, RSL24D1, PARP1, HNRNPR, RPLP0, NMRK2, PSMD2, RPS19, CYCS, H3-3B, DDX5, ID1, EIF4G2, EIF1, DYNLRB1, HNRNPU, RPL37, MAIP1, HSPA8, PDCD5, EEF1D, PNRC1, RPL5, ERH, MRPL57, PSMD7, PHB1, ATP6V0C, NDUFAB1, HNRNPAB, RPS27A, FAU, PSMC2, EIF1AX, MRPL18, PRDX3, UQCRQ, SNX1, CAPZB, MDH2, RPS23, EIF5B, CCT5, DDX46, RPL27, COX17, ADH4, HYPK, RPL27A, NOP16, YBX3, UQCRB, TPI1, RPL7A, NDUFA5, TPM2, RPL22, PFDN2, ROMO1, TNNC2, TNNI2, PDIA3, ATP1A1, SLC25A3, PFDN4, TOMM7, SRSF7, KPNB1, SNRPD1, PRDX4, COX5B, CHCHD10, ETFA, ACTB, RPS7, CSRP1, IFT20, SNRNP27, PHLDA2, TXN, NDUFS4, CALM1, SAP18, NUCKS1, SSB, BZW2, RPL15, TIMM17B, CST3, WIPF1, ATP5PD, CAPZA1, MICOS10, GCLM, COX7A2, CCT2, UBA52, SNRPD3, NDUFS8, RPIA, KPNA4, MRPL23, TNNT3, RPL36, SPEN, NDUFB9, RPL29, UQCR10, PRDX1, EIF2S3, RPL22L1, PPIL1, NUCLEOLIN, PSMC3, PSMB2, EEF1A1, SSBP1, PDGFD, SPCS1, SEC61G, NDUFB10, CD99, COX7C, PSMA4, RAD23A, EIF3F, IPO5, ZC3H15, RPS29, RPN1, RPS13, H2AZ2, TMED2, EIF3D, MRPL28, CACYBP, PSMB1, BRI3, BUD31, TBCA, NTMT1, CTSV, TGFB2, RPL17, EIF3L, NDUFA13, TIMM10, S100A6, MRPL33, SMARCE1, CD81, RPS6, UBE2N, TMSB15B, RAN, ATRX, NACA, NDUFA12, POLR2L, HNRNPH3, YWHAH, SLIRP, PSMD1, SNRPF, RACK1, MRPL9, RPL30, PSMC6, RPS15A, EIF2S2, HNRNPH2, HSP90AB1, MICOS13, RPS14, THOC7, PNN, NDUFB7, SAT1, COX7B, PGLS, MAPRE1, SEC61B, SNRPE, HNRNPA2B1, PSMA6, RPL7, EDF1, VIM, BSG, ARGLU1, AIMP1, UBE2D3, SUMO2, EIF3I, RAB7A, RPS3A, CDH15, ZEB1, STMN1, NDUFB5, SDHAF2, RPS17, MYL12A, CHURC1, TOMM6, HMGB2, RPL19, EIF3H, RBM39, UQCRHL, HDGF, PSMB4, RPL10A, ZNF207, FKBP1A, SF3B6, RPL13, RPL3, BZW1, MRPL43, METAP2, PSMD4, ENO1, RPL35A, ALDOC, MRPL35, WDR3, PPP1CA, PPIA, EIF4EBP1, UBE2D2, EIF4A3, NOP53, EIF3E, PPA1, TAX1BP1, H3-5, ATOH8, TMEM9B, RPLP2, PSMB6, LAMTOR2, NPM1, ATP5PB, COX5A, COL4A1, RPL11, EIF3A, NDUFC2, TOMM20, FKBP3, SOD1, LDHB, TBL1X, ZC3H13, NDUFA6, IMPDH2, ATP5F1C, EIF3J, PSMD3, POLR2E, GSTM3, ATP5F1B, GLO1, NPM3, RPL39L, MRPL51, TRA2B, CRYAB, ATP5MC3, C1QBP, ATP5MJ, HSP90B1, TMSB4X, ACAD9, GTPBP4, COX6C, URM1, NDUFS3, GPI, SUB1, SRSF11, FDPS, EEF1B2, SERBP1, RPS24, ATOX1, NDUFB6, HNRNPA1, DNAJA2, THRAP3, GADD45A, PABPC1, LUC7L3, NDUFA10, GPX4, MRPL12, EIF5, SRRM1, TPM1, BTF3L4, RPS21, PRKAR1A, H2AZ1, ATP5MK, U2AF1, GHITM, SLC25A6, YWHAE, PFDN6, PSMC5, HSPA5, NDUFB3, RPS12, RPL6, CSNK1A1, HNRNPA3, RPL4, CCND1, COL5A1, ATP5F1D, CIAO2B, DYNC1H1, MRTO4, NUDT16L1, RPS20, CD47, HSP90AA1, ARPC4, EIF2S1, ATP5ME, MANF, MAGOH, RPL34, RANBP1, PSMA7, COX6A1, PSMA5, TNNC1, RALBP1, RPL36AL, CDV3, NDUFB4, PSMA3, RNH1, TCP1, MBNL3, RTF1, UBE2G2, HMGB3, PSMB3, FGFR4, PSMD12, ANXA2, NSA2, IPO7, EIF3M, UBL5, CALM2, EIF5A2, MYH10, DDX27, PFDN5, MRPL44, DNAJC7, CCT8, PNISR, PSMB7, ITGB1, EEF2, NME2, AHSA1, DKC1, S100A10, COPE, NCOR2, SFPQ, WAS, RBX1, GNG5, GPX1, SKP1, RPL38, UQCRC2, RPL18A, PPDPF, HSBP1, RPL9, RPS28, RPLP1, RAB1B, EPRS1, YWHAB, MYOG, RPL32, DNAJC8, RPS8, FHL3, ARCN1, FTH1, ACTG1, RPS15, VCP, KARS1, VDAC2, FXR1, NDUFB2, NDFIP1, RDX, RPL35, DSTN, ZNF593, TPT1, MSN, ATP5MF, CDKN1B

Column: CPR-57-e13545-s005.xlsx-myoblast2_vs_myocyteSJ_expressi-label
Genes (18): SAT1, CAPZB, RPS24, GLO1, CSRP2, NSA2, FGFR4, ZNF706, NDUFS3, CSNK1A1, FHL3, SPCS3, THRAP3, CCT8, ARGLU1, CAPZA1, DNAJC7, EIF3H

Column: CPR-57-e13545-s005.xlsx-myoblast2_vs_myotubeSJ_expressi-gene_short_name
Genes (609): CD99, CCT5, RPL11, PAFAH1B1, GHITM, MYMK, RAB1B, LLPH, CDH15, EEF1A1, EIF3D, OLA1, PSMD12, NDUFS7, NAP1L1, MYH9, HNRNPU, RPL23A, DNAJA2, STMP1, DDX5, TMSB15B, PSMB6, SNAPIN, RPL35, TXN, PNISR, MYL11, ATP6V1D, IMPDH2, EIF3M, PRPF40A, H3-5, TOMM7, EIF5A2, EIF3H, UBE2N, SPTBN1, ARL1, PSMC5, DDX27, PPIG, VAPB, S100A6, CYCS, SMARCE1, SDHAF2, DAD1, SYNCRIP, PRKAR1A, RPL14, NASP, IPO5, RPL24, HNRNPH3, RPL7A, EIF3E, ATP5F1B, TOMM40L, RBM38, NCOR2, YWHAH, RBIS, PSMA7, MRPS24, RBM24, COX5A, HSPD1, PSMB7, GNL3, MCTS1, ARGLU1, RPL19, CSRP1, FDPS, SPCS1, GADD45B, RBX1, CKB, COPE, COX7A2, VDAC2, GCLM, EIF3J, PABPC1, ETFA, EIF3A, ATP5MJ, RPL36AL, FKBP1A, MCRS1, MBNL3, VIM, HMGB1, RPL27A, ECI1, AIMP1, RPL38, DNAJC7, NDUFV2, PHB1, THOC7, MSN, RPS15, BZW1, PSMA4, PSMC1, RPL6, UQCR11, CAVIN4, PSMD7, CDC5L, RPS4Y1, WDR3, SELENOK, MRPL57, TMEM258, ALYREF, HSPB1, RPL26L1, NIFK, UBL5, PRELID1, SRSF11, SRRM1, STMN1, DBN1, PRDX3, RPS24, CSRP2, POMP, RPL22, NOP58, NDUFB9, SRSF7, TCP1, RPL15, RPL29, RPL31, RPL22L1, H2AZ1, ANXA2, BZW2, PSMD2, LUC7L3, RAB6A, RPLP0, EIF3L, CALM1, ATP5PD, PSMC3, C1QBP, CAPZA1, GPC1, RPL35A, MYOZ2, TIMM17B, MRPL43, HNRNPA2B1, CSNK1A1, RPL13, USO1, PSMD3, AHSA1, PDCL3, EEF1D, TRIM55, IFRD1, KPNA4, ATP5F1D, H3-3B, PTP4A2, ATP5F1C, SSB, NDUFS5, APC, LAMTOR2, MAPRE1, PHLDA2, ACAD9, TUBB6, MRPL35, GCDH, ATP5MF, CDKN1B, TMEM9B, RPL5, CNOT9, RPS14, BRD2, PACSIN3, NME2, RPL7, PRDX1, AKAP9, RPS17, UQCRC1, NDUFB10, CCT2, EIF3G, EIF2S1, UCHL5, HYPK, RPS3, CD47, NUTF2, SERP1, TIMM10, FXR1, CHMP4B, SPART, SPCS3, FHL3, ACTA1, SPEN, PFDN5, EIF5B, POLR2L, NPM1, MAIP1, RPL12, DLGAP4, NUDT16L1, RSL24D1, HSPA8, RAD23A, ATP5MC3, MRAS, EIF3I, RPL21, UBE2Q1, EXOSC1, HNRNPR, PSMD1, ATP5MK, NDUFB3, POLR2E, MYH10, RPL32, RNH1, FAU, NOP56, RPS12, FABP3, TMED10, ATOH8, EIF2S2, LAMTOR5, TMED2, CDV3, DYNC1H1, HSBP1, PSMC2, RPL9, RPL27, HDAC2, NDUFA8, CAPZB, TNNI2, TCF12, BTF3L4, ARPC4, COX6A1, NIP7, CWC15, UBE2L3, RPLP2, HSPE1, KIF1B, NDUFB1, SOD1, NEXN, MT4, HSPA9, PSMB3, ARL6IP5, SAT1, DBI, PPIB, ITGB1, EIF3F, RPL23, U2AF1, TMEM223, NDUFB5, TAX1BP1, ITM2A, MICOS10, NPM3, TPM2, PSMB4, YBX3, UQCR10, NDUFAB1, ANKRD1, MYL1, RPL37A, RPS10, DCTN2, NDUFB6, RPS8, ARPC2, NDUFB7, PSMC6, RPS15A, PSMA3, TIMP2, BUD31, MYBPHL, TNNI1, NDUFA10, MRTO4, DES, MRPS21, HSPA5, RALBP1, RPL4, EIF6, NDUFB4, SNRPN, UQCRB, PPFIBP1, MPC2, EMP1, SEC61B, NMRK2, GSPT2, ATIC, S100A10, PNN, NDUFS3, TRA2B, UBE2F, GLRX5, RPL39L, NDFIP1, CHCHD10, EFHD1, MANF, EIF2S3, FTH1, SRP9, RPL36, RPL17, PPIA, UQCRQ, GLRX3, RPL10A, PSMD4, TOMM20, SUMO2, HNRNPH2, MRPL9, PSMB1, ARCN1, PDGFD, HDGF, RPL3, RPL8, MRPL12, PLS3, EIF4G2, NDUFS4, BRI3, MRPL51, NDUFB8, UBE2D2, HSP90AB1, TNNC1, EEF2, PSMA2, FXYD6, KPNB1, NHP2, TIMM13, RPL37, GNG5, RPL18A, RPS29, FKBP3, VCP, COX4I1, NUS1, HNRNPA1, EIF5, CST3, JPT1, COX7C, HSP90B1, COX7B, NACA, ASNS, SNX1, H2AZ2, EPRS1, HSP90AA1, MOB4, ERH, TIMM44, CCND1, COX6C, MRPL23, TPI1, TGFB2, HNRNPDL, ACP1, CANX, CFL2, RPL30, TXNDC17, YBX1, PSMD14, NAP1L4, LMNA, PSMA5, RPS7, CBX3, MICOS13, PAIP2B, SUB1, ZC3H15, RANBP1, PSMD6, TPM1, ZEB1, PARP1, NDUFV3, SAP18, YWHAB, ZNF207, DKC1, SKP1, PUM1, PPIL1, SNRPD1, RPN1, CHURC1, MRPL28, CCT6A, CD81, NDUFS2, ALDOC, PGK2, GTPBP4, RPS20, RAB7A, TNNT3, ACTB, PSMA6, EIF1AX, AARS1, BCAP31, ROMO1, ATP5PF, RACK1, SNRPD3, PPDPF, KARS1, CACYBP, DOHH, EIF4A3, RPS16, NDUFA6, COL4A1, DDX46, COL5A1, FAM133B, MYL9, ACTG1, BIN1, PDIA3, EEF1B2, MDH2, SNRPE, SSR2, SLC25A5, HNRNPA3, PPA1, BASP1, APLP2, BTF3, SMDT1, UQCRC2, GPI, RPL7L1, UQCRHL, ATP5PB, ATP5ME, GSTM3, RPS11, TPM3, SERBP1, PFDN6, EBNA1BP2, PIN4, ENO1, SVBP, TNNT2, TCOF1, MYOG, NDUFC2, RPS28, RAB24, HINT2, DNAJC2, COX5B, UBE2D3, NTMT1, EIF4EBP1, TBCA, PFDN2, RPS6, SSBP1, PFDN4, ZC3H13, HNRNPAB, NUCKS1, NOP53, RPL34, DYNLRB1, RPS19, SNU13, MYOD1, SLIRP, TOMM6, TRIM54, PPP1CA, UBA52, NDUFS8, RPS13, COL1A1, ILF2, NOP16, ATRX, SH3BGRL, GADD45A, TMSB4X, RBM39, PNRC1, MAGOH, PSMB2, ZNF706, ACTC1, TNNC2, COX17, RPSA2, MDK, RPS23, PGLS, RAN, ATP5MC1, RPLP1, DSTN, CDH2, CSNK2A1, ID1, ZNF593, POLR2F, GTF2A2, RBM10, ATOX1, MRPL18, RDX, MYL12A, SNRPF, THRAP3, SPTAN1, NDUFB2, UBE2G2, SEC61G, EDF1, TPT1, TBL1X, MRPL33, NDUFA13, COXFA4, ATP6V0C, RPS27A, FERMT2, SNRNP27, METAP2, SUMO3, SLC25A3, EIF1, NSA2, URM1, MRPL16, HMGB3, RPS3A, GAPDH, DNAJC8, CCT8, PRRC2C, CRYAB, NDUFA12, IPO7, RPS21, ANP32B, NDUFA5, NUCLEOLIN, SFPQ, SET, PDCD5, CALM2, SLC25A6, GPX4, CIAO2B, LDHB, RPS2

Column: CPR-57-e13545-s005.xlsx-myoblast2_vs_myotubeSJ_expressi-label
Genes (13): SPART, FHL3, SFPQ, CAPZA1, RPS24, CSRP2, TPM2, CAPZB, TRIM55, TPM3, CCT8, NACA, CSNK1A1

Column: CPR-57-e13545-s005.xlsx-myoblast2_vs_myofiberSJ_express-gene_short_name
Genes (592): RPL7A, HSBP1, ATP5PB, PHB1, DCTN2, RPS20, DES, NIP7, SOD1, UQCRC1, SPTBN1, TCF12, MRPL51, VIM, POLR2L, EIF3G, PPP1CA, RAD23A, EDF1, PDCL3, ENO1, NDUFB3, MYH15, RPL7L1, MYL9, HSPB1, POLR2F, EPRS1, DNAJC7, NDUFV3, ACTB, UQCR11, ADSL, MAGOH, FAU, PFDN1, TMED10, SNRPF, CSRP1, MRPL23, PPDPF, NUCLEOLIN, ZNF706, H3-5, DMD, THRAP3, RPL3, PAFAH1B1, NOP16, RPL35A, DKC1, CCDC88C, RPL36, GNG5, ANXA2, RPS24, MDH2, PSMC2, RPL10A, SNAPIN, KPNB1, REEP1, SLC25A6, HSP90B1, EBNA1BP2, CKB, EIF1AX, ATIC, SRP9, KPNA4, NCOR2, NDUFAB1, RBM24, FXYD6, MANF, IMPDH2, DNAJC8, PSMD7, RPL13, CHCHD10, PSMC6, TCOF1, ZNF593, NUDT16L1, SNRPD1, NOP58, SEC61B, CCT8, ATP5PD, H2AZ1, TPM1, TOMM6, NUS1, RSL24D1, BUD31, HNRNPA1, MRAS, RPS4Y1, NPM1, CDC5L, SAT1, HSPA8, HSPA5, DBN1, MRPL35, FAM133B, CDKN1B, EIF2S2, HNRNPU, PIN4, ACAD9, SSBP1, BRI3, TXN, NDUFA6, YWHAH, PNRC1, SMARCE1, RPS21, EIF2S3, HDGF, HNRNPA2B1, SNRPD3, CSNK2A1, PFDN5, ROMO1, RPS15A, STMP1, RPL35, CANX, EEF1B2, YWHAB, HYPK, NDUFA13, RPS8, SPCS1, EIF1, ARPC2, CACNG1, ATP5MC3, PRKAR1A, RPL21, SNRPE, TPM2, ILF2, RPSA2, SYNCRIP, RPS29, UBE2N, RBM39, MRPS21, PMP22, RPL22L1, TMEM9B, RPL7, REEP5, TNNI1, ALDOC, TBL1X, RPL39L, ATRX, RPL11, TPI1, PRPF40A, USO1, DNAJC2, NDUFB6, GSTM3, RPS23, NDUFA5, COX4I1, MAPRE1, CD47, EIF2S1, NDFIP1, CLTB, CD81, RPS14, NDUFB5, PSMA7, VDAC2, PRELID1, EIF3A, RPL15, EEF2, ATP5F1B, RPS2, ATP5ME, EIF3L, AARS1, MT4, BIN1, MRTO4, NDUFA8, NDUFB7, UQCRQ, RPL26L1, HMGB3, NDUFA12, BZW2, TMEM258, MRPS24, PNISR, PGK2, ARCN1, NDUFB8, RPS10, TNNI2, THOC7, DYNLRB1, ATP6V0C, ATP5F1C, RBM10, FDPS, EEF1A2, RPL34, EIF3I, MYMK, GPX4, RPL18A, RPS16, SNU13, BSG, SPEN, RPL23, RPLP2, COX6A1, AKAP9, PSMA6, NDUFB2, PSMB3, PPIB, ARGLU1, HMGB1, BASP1, TMSB15B, NDUFB9, PPIA, CCT5, PDGFD, PDIA3, GTPBP4, HDAC2, ACAA2, MYL11, RPL5, PAIP2B, RPS27A, RPL27, RPL4, NHP2, FKBP1A, MSN, RPL23A, TIMM13, YWHAE, ID1, PACSIN3, SAP18, PFDN6, EXOSC1, CALM2, CWC15, HSPE1, ATP5MC1, DBI, CD99, RPL8, RNH1, S100A10, TRIM55, PLS3, RPS19, CHMP4B, PSMD3, HNRNPAB, YBX3, EIF5, DAD1, HSP90AA1, SFPQ, PPIG, NDUFS8, ARPC4, SNRNP27, RPN1, NSA2, RPS3A, S100A6, HNRNPH2, COX7B, POMP, GPI, PPFIBP1, RPS6, OCM2, GLRX5, PRRC2C, FERMT2, RPL6, ATP5MJ, GADD45A, HINT2, COXFA4, CCND1, MRPL18, UBL5, NPEPPS, NDUFB1, ATOH8, RACK1, PRDX1, ZC3H15, MCTS1, UBE2D3, NCAM1, TPM3, DLGAP4, MICOS10, RAB6A, CSNK1A1, PSMB1, NOP53, COL5A1, HSP90AB1, NDUFS2, COX5A, NDUFC2, SEC61G, RPL24, ARL6IP5, EIF5A2, PSMD14, BTF3L4, RAB7A, PSMD6, RPS13, SPCS3, ITGB1, ETFA, SSB, LDHB, CHURC1, TMEM223, ECI1, ATP5MK, PHLDA2, CALM1, CDH15, BCAP31, EEF1D, RPS28, TBCA, ATOX1, COX5B, EIF3F, HNRNPDL, DST, CST3, TIMM10, TMSB4X, TNNC2, RBX1, SKP1, ATP5F1D, UBA52, MYL12A, RPL37, COX17, NDUFS3, VAPB, BTF3, RPL19, COX7C, NEXN, COL4A1, GPC1, SDHAF2, PSMA2, IFRD1, SLC25A5, GSPT2, NMRK2, OTUD6A, RAN, LAMTOR5, RPL31, SET, TNNT1, PSMA5, PPIL1, ATP5MF, MRPL9, YBX1, ACTG1, NDUFB10, EIF4G2, TNNC1, DPY30, TPT1, NPM3, RPL32, COX7A2, GADD45B, PSMB2, COX6C, RPS3, ITM2A, ATP5PF, H3-3B, PSMA4, GNL3, IPO7, APC, CCT6A, TRA2B, CHRNG, RPL22, HNRNPH3, PSMD12, MRPL57, UBE2D2, MYOG, NTMT1, HSPD1, CDV3, CDH2, MRPL43, TOMM20, COL1A1, RPS11, RPL30, CIAO2B, EIF5B, UQCRB, RPL38, PSMD2, GHITM, UBE2H, MRPL28, RDX, TUBB6, RPL9, EIF3M, LLPH, H2AZ2, RPL12, TNNT2, SRSF7, GLRX3, RPLP0, SREBF2, PSMC5, PSMD1, SYPL2, PSMB7, AIMP1, LMO7, RPL27A, EIF3J, FKBP3, MPC2, KIF1B, MDK, CYCS, VCP, PSMD4, SNRPN, PUM1, SELENOK, SMYD1, SERP1, PFDN2, MRPL33, GRN, ATP1A1, CAVIN4, RPL14, DBNDD1, TRIM54, DSTN, RPL36AL, ASNS, NDUFB4, RALBP1, LAMTOR2, UBE2F, POLR2E, NUCKS1, PNN, OAZ1, ZNF207, UQCRC2, EIF3H, SLIRP, STMN1, KARS1, RPL37A, SMDT1, NDUFS5, RPL29, SLC25A3, CBX3, CRYAB, EIF4EBP1, RPLP1, TXNDC17, HNRNPR, SPTAN1, SERBP1, CCT2, JPT1, RPS12, NDUFA10, AHSA1, PSMA3, URM1, PPA1, UQCR10, TNNT3, TGFB2, MICALL1, SUMO2, PTP4A2, CFL2, PSMC1, SVBP, FXR1, NME2, MYH9, NOP56, NDUFS4, FTH1, DDX5, MYL1, RAB1B, EIF3D, RPL17, MYBPHL, TOMM7, ACTN2, RBM38, RBIS, MICOS13, ERH, ACTC1, UCHL1, UQCRHL, ANP32B, CAPZB, EEF1A1, EIF3E, NDUFS7, HNRNPA3, GAPDH, NAP1L1, RPS17, PSMB6, MRPL12, SH3BGRL, ANKRD1, PSMB4, DYNC1H1, ALYREF, PABPC1, SNRNP25, RPS7, CAPZA1, SSR2, MYOZ2, TOMM40L, BRD2, FABP3, MYL10, CACYBP, C1QBP, U2AF1, TIMP2, PSMC3, ACP1, BZW1, WDR3, SUB1, S100A1, TCP1, TIMM17B, TAX1BP1, DNAJA2, ACTA1, PGLS, RPS15, PDCD5

Column: CPR-57-e13545-s005.xlsx-myoblast2_vs_myofiberSJ_express-label
Genes (6): TPM3, CAPZB, NCAM1, TPM2, CCT8, RPS24

Column: CPR-57-e13545-s005.xlsx-myoblast3_vs_myocyteSJ_expressi-gene_short_name
Genes (564): BZW2, NDUFA13, PSMB4, TNNT2, ETFA, TXNDC17, ATP5MF, MICOS10, NDUFB7, COX17, HSPE1, RBX1, RPS6, PFDN5, MRTO4, HNRNPAB, RPL36, ATP5F1C, NDUFA10, PSMA2, CACNG1, EIF5B, RPL12, HNRNPH2, PLS3, PDCD5, NIP7, CCT8, MCTS1, NSA2, TOMM6, RPL37A, WIPF1, RPL11, PDGFD, NACA, UCHL5, TMEM9B, SNRPN, BCAP31, NDUFB6, MRPL18, CD81, AIMP1, PRDX3, CHMP4B, UBE2D2, ACAD9, RPL3, HNRNPA1, NDUFB2, S100A1, THRAP3, RPS11, MYH10, PPIL1, FTH1, SNRPF, MAGOH, MYOZ2, NEXN, PARP1, DNAJC7, CYCS, EIF3H, BIN1, GLRX3, BSG, MYL11, RPS29, NDUFAB1, FXR1, DLGAP4, COX5B, SNRPD1, EBNA1BP2, BUD31, NUS1, PACSIN3, TMED2, EIF3J, ATP5MC3, PSMC2, NDUFA2, NDUFS7, CKB, EIF3I, GCLM, MRPS24, ANP32B, FXYD6, NDUFA8, PSMC1, RPL34, HNRNPDL, PSMD3, PSMD12, NDUFS8, RPL23, NHP2, THOC7, EIF4EBP1, OCM2, GHITM, HINT2, HNRNPA2B1, RPS24, MYL12A, UQCRHL, POLR2I, MYL1, CD99, TCF12, ATIC, ACAA2, H3-3B, UQCRQ, PSMA7, EIF2S1, PSMB7, SUMO3, HMGB2, EIF2S2, CRYAB, PSMD7, ACTC1, COXFA4, RPL10A, TOMM7, ADH4, TPM1, RPS8, FKBP1A, PPP1CA, PSMD4, BRI3, ENY2, TRA2B, SNAPIN, MYOD1, RPLP2, CANX, RPL6, RPL23A, NDUFB9, HSP90B1, CWC15, TOMM40L, ZNF207, MANF, RAN, ANXA2, HYPK, ARGLU1, ID1, AKAP9, UBE2N, DNAJC8, RPS27A, MBNL3, AARS1, SOD1, RPSA2, UQCR11, COX5A, FAU, PHB1, DYNC1H1, TGFB2, PNISR, TCOF1, GTPBP4, MRPL44, TIMM13, PPIG, ATP5PD, KPNB1, TNNT1, HSP90AA1, SNRNP27, RPL21, YBX3, RPL5, TMEM258, H3-5, MRPS33, SPTBN1, CD47, SVBP, RPS3, PGK2, SSBP1, CHCHD10, PNN, TPM3, RACK1, COX4I1, RPL30, SET, CDC5L, ENO1, RPS7, SEC61B, RPIA, SKP1, CTSV, PFDN4, PTP4A2, RPL7, RPL27A, PSMC6, ATRX, EEF1B2, ATP5MJ, SERBP1, TNNI2, GADD45A, MRPL57, BTF3L4, RAB1B, FABP3, SNU13, RPLP1, SYNCRIP, SLIRP, NDUFS4, RPS20, MRPL23, FERMT2, MRPL51, ILF2, CACYBP, NAP1L1, RPL35A, RANBP1, MYH15, ERH, RPL35, POLR2L, EIF4G2, URM1, H2AZ1, SLC25A5, PRELID1, IPO7, PSMA5, EIF6, ATP6V0C, TBCA, RALBP1, RPL39L, NDUFA5, PSMB6, GLO1, DCTN2, ZEB1, SSR2, ACTA1, FAM133B, RPL9, YBX1, PNRC1, MRPL12, ATOH8, HSPD1, MICOS13, RPS4Y1, RPL14, HNRNPR, GPI, FHL3, RPL31, MPC2, MRPL43, COX7C, RPL22, SAP18, RNH1, MRPL33, NDUFV2, RPL17, COX6C, TCP1, MAPRE1, EEF1D, UBA52, LLPH, TBL1X, NUCLEOLIN, MDH2, RPL37, RPS17, DAD1, RPS2, RPN1, U2AF1, ARPC2, COL1A1, DYNLRB1, DDX5, HMGB3, NCAM1, TNNI1, CDKN1B, STMP1, ATP5PF, TXN, MRPL35, RPS14, RPL7A, EIF5A2, TPT1, RPS10, DNAJA2, UBE2F, EIF3E, CAPZA1, GAPDH, RBM38, NOP53, MRPL9, MRPL28, EIF3M, RPL38, HSBP1, ATP5MC1, UQCR10, DBI, RPL19, SPCS1, MYBPHL, CCT2, ATP5ME, LMNA, TPI1, C1QBP, PRDX1, NPM3, RPL15, HDAC2, TNNC1, NCOR2, POLR2F, ACTB, NME2, CCT6A, EEF1A2, SERP1, TIMP2, THYN1, PPIB, EDF1, BZW1, MDK, ACTG1, UQCRC2, PSMB1, NOP16, CDH15, PRPF40A, SPCS3, ARPC4, PAIP2B, SUB1, NDUFS3, COX7A2, TOMM20, UBL5, NTMT1, SSB, NUDT16L1, RPS21, POLR2E, HSP90AB1, PPDPF, PSMA3, PFDN6, PFDN2, RPL24, SNX1, SDHAF2, PSMA4, NDUFB5, STMN1, PSMB2, ZNF706, RPS16, PIN4, PRRC2C, SFPQ, RBM24, NMRK2, ANKRD1, EIF3L, CDV3, BTF3, ATP5F1D, EEF2, NDUFV3, RPL18A, NDUFA6, ATP5MK, FGFR4, ATP5PB, RPS15A, RPLP0, SRSF7, TMED10, RPS12, COX6A1, NDFIP1, NDUFB1, S100A6, CALM1, PPIA, VDAC2, TPM2, EIF3G, MAIP1, RSL24D1, HDGF, PSMA6, UQCRC1, KARS1, TMSB15B, S100A10, YWHAE, RPL36AL, MYOG, RPS19, CHURC1, CAVIN4, SRP9, RPS3A, SH3GLB1, DNAJC2, GLRX5, NDUFA12, EIF1, GSTM3, EIF2S3, RPL32, EIF5, ATP5F1B, PPA1, RAB7A, MRAS, PABPC1, ROMO1, YWHAB, CCT5, MRPS21, USO1, NDUFB8, PSMC3, NUCKS1, EIF3A, IMPDH2, ZC3H15, RPS28, PSMB3, HNRNPH3, VCP, SRRM1, TMSB4X, CST3, RPL22L1, COX7B, CBX3, SMARCE1, RPS23, LDHB, TIMM17B, LAMTOR2, COMMD4, HSPA5, NDUFB3, SLC25A3, HSPA9, ALYREF, EIF3F, HNRNPA3, SNRPE, HNRNPU, RPL4, GPC1, RAD23A, ALDOC, GNG5, NDUFC2, CSRP2, RPL27, FDPS, LAMTOR5, ARCN1, JPT1, NDUFB4, BASP1, ATOX1, MT4, SLC25A6, SH3BGRL, UBE2D3, SMDT1, NPM1, PENK, DSTN, PGLS, RPS13, GPX4, SUMO2, RDX, GADD45B, PDIA3, SRP14, RPL7L1, SEC61G, POMP, NDUFB10, PSMD2, MCRS1, EIF3D, PSMC5, H2AZ2, OAZ1, CAPZB, RBIS, TNNC2, EPRS1, RPS15, PRDX4, TNNT3, SPTAN1, NDUFS5, EEF1A1, SNRPD3, HSPB1, HMGB1, ITGB1, SNRNP25, TIMM10, EIF1AX, VIM, RAB6A, TMEM223, RPL29, NOP56, PDCL3, NOP58, RPL13, CSRP1, CIAO2B, ZNF593, PPFIBP1, DKC1, FKBP3, HSPA8, PSMD1, DES, RPL26L1, UQCRB, RPL8, ECI1, UBE2G2

Column: CPR-57-e13545-s005.xlsx-myoblast3_vs_myocyteSJ_expressi-label
Genes (15): DNAJC7, TPM3, HNRNPDL, NCOR2, CCT6A, TNNT1, TPM2, ARGLU1, PNISR, NOP56, FXR1, PARP1, CDC5L, NCAM1, PSMD12

Column: CPR-57-e13545-s005.xlsx-myoblast3_vs_myotubeSJ_expressi-gene_short_name
Genes (604): SNX1, PSMA2, COX5B, EIF3I, RPL37, NDUFB6, ATP5MC3, UBE2G2, DBNDD1, MRPL44, SUMO3, CHCHD10, SFPQ, TNNT1, ATP5ME, EFHD1, PSMA4, NCAM1, RPL4, RPL3, PSMA7, RPS3A, NAP1L1, RPS17, MOB4, ARL6IP5, PSMA3, NDUFS5, RPS28, NDUFA13, ARL1, BRI3, MYBPHL, NIP7, NACA, BZW1, FAM133B, NDUFA12, DCTN2, CCT8, RPS24, UBE2N, IPO7, PRDX1, RPL7, CHRNG, YWHAH, NDUFV2, NDFIP1, PAIP2B, RPL12, NDUFB4, RPS8, ID1, PSMA1, ARPC2, TNNC2, COX7B, RPL36AL, IFRD1, SRSF7, RPL29, CDC5L, VDAC2, MYOG, CAPZB, LLPH, PGK2, SNRPF, HSBP1, TMT1A, EEF1A1, ATP5F1B, RPL22L1, ATOH8, PNRC1, UQCRC2, NDUFB10, NDUFB7, DES, PRPF40A, DPY30, HSPD1, EIF2S1, FAU, CSRP1, RPL10A, ECI1, COL1A1, CKB, MYMK, MDK, FERMT2, HNRNPH2, SRP9, PIN4, RDX, GRN, EIF3E, RPL11, PTP4A2, PRRC2C, PHB1, RPL36, SLC25A5, RPL18A, OCM2, NHP2, WIPF1, ACAD9, ATP5PD, GSPT2, GAPDH, GLRX5, SLIRP, H2AZ1, MYL1, PPFIBP1, SPCS3, MRPL16, SSBP1, RAN, MAPRE1, PRELID1, EEF1A2, SMYD1, HNRNPA3, RBM24, RPS7, CACYBP, H3-5, PLS3, STMP1, NDUFC2, DDX27, GLRX3, MRPS24, ATP6V1D, NDUFA6, GHITM, NTMT1, EEF1D, KPNB1, EIF4G2, ANP32B, UBA52, COPE, SPTBN1, RAD23A, BTF3L4, ATP5F1C, RPN1, HSP90B1, NDUFB8, RPS3, EIF5A2, CD81, CCT5, TCOF1, PSMC2, RPL5, TNNC1, DSTN, S100A10, PSMD3, UBE2D3, PDIA3, CACNG1, SUB1, CD99, MCRS1, OAZ1, CHMP4B, FKBP3, PSMD7, S100A1, NME2, RBX1, DNAJC8, RPS6, MCTS1, NDUFS7, CDV3, CAVIN4, NDUFB3, HDGF, RPL13, THRAP3, LAMTOR5, BASP1, ATP5PF, RPS20, UQCRHL, RPL23A, FXR1, PSMC1, SNRNP27, MPC2, GPX4, RPLP1, ADSL, EIF2S2, STMN1, HSP90AB1, NDUFB9, MRPL23, CDKN1B, YBX1, RPLP0, SNAPIN, COX4I1, CBX3, MRPL9, PFDN4, EIF3L, MRPL12, AIMP1, CNOT9, SKP1, HNRNPAB, CHURC1, NPM3, TIMM13, HSP90AA1, VCP, CYCS, PSMB1, DOHH, URM1, COX6A1, PFDN2, FKBP1A, DNPEP, PSMC5, ROMO1, COX6C, HSPE1, PSMB3, SNRPD3, RPL35A, GNG5, POLR2L, RAB6A, EIF1AX, SSB, NCOR2, PSMD6, HMGB3, CST3, HMGB1, PSMD4, BIN1, RAB1B, ERH, EIF6, SPCS1, TMSB4X, TOMM20, PRDX3, YBX3, RPLP2, UQCRB, RAB24, RPL14, RPL15, EIF3J, U2AF1, TOMM6, HDLBP, RPL39L, SERP1, DDX5, ALYREF, TMEM223, PNN, ETFA, RPS19, UBE2D2, HINT2, PDCL3, TNNT2, NUCKS1, NPM1, MYOD1, KIF1B, PSMD2, EIF3M, TRIM55, H3-3B, COXFA4, HSPA8, HNRNPR, RPS21, THOC7, MRPL33, SSR2, ACTB, NDUFAB1, TRIM54, MRPL35, EIF3F, PSMC6, TGFB2, MANF, PDGFD, NDUFS8, ATIC, DBI, ACTC1, GPX3, EIF2S3, TAX1BP1, ZNF207, PPP1CA, ATP5MF, CWC15, OLA1, SLC25A3, TPM2, RPS29, ARPC4, HDAC2, DNAJC2, C1QBP, NDUFS2, S100A6, RPL27, UCHL1, SPART, TBCA, NUS1, TCF12, BUD31, RBM38, APC, HNRNPDL, NDUFB1, PSMB6, MRPL43, BRD7, PSMD1, RPL34, PSMB7, CSDE1, MYH15, ITGB1, CANX, RPL31, MAIP1, TPI1, SELENOK, ANKRD1, MICOS10, MRPL18, MRPL27, DNAJC7, MYH10, LMO7, MRPS21, TPM1, NPEPPS, EDF1, DKC1, TXN, HSPA5, SET, TOMM40L, TIMM17B, NSA2, ACAA2, PPIB, NOP53, PFDN5, GPI, NDUFB5, CCDC88C, PABPC1, RPL26L1, SNRPN, SOD1, NOP16, PPDPF, SNRNP25, CDH15, METAP2, ATP5MK, TMEM258, RNH1, RPL7L1, SPTAN1, EIF4EBP1, ANXA2, RPL38, CAPZA1, NMRK2, SNRPD1, TXNDC17, UQCRQ, MYL12A, CSRP2, MRPL51, RPS16, UQCRC1, PPIG, CCT2, CD47, EIF5B, MDH2, PSMB4, PDCD5, AKAP9, BTF3, MICOS13, CCT6A, ATP5F1D, LAMTOR2, SNU13, ASNS, HSPA9, TMED10, EIF4A3, RPS10, ACP1, POLR2E, RPL21, NDUFS3, ATOX1, CFL2, NDUFV3, THYN1, HNRNPU, CALM1, RPL32, RBIS, SMDT1, SAP18, SERBP1, RPL37A, EIF1, ACTA1, NUDT16L1, RPS15, KARS1, NDUFA8, RPL17, NDUFA10, PSMC3, COMMD4, CSNK2A1, HNRNPA1, PPA1, TNNI1, RSL24D1, TUBB6, ZNF706, PPIA, RPL30, GPC1, TOMM7, GCDH, COX5A, FDPS, MYL11, HNRNPH3, EIF3G, UBL5, DLGAP4, TMEM9B, NUCLEOLIN, CRYAB, NDUFB2, UCHL3, AARS1, SEC61B, RPL35, EIF3H, VIM, SLC25A6, RACK1, ZNF593, RPS14, TMSB15B, MT4, MRAS, RPS2, RPL6, JPT1, UBE2F, CIAO2B, NEXN, TPM3, PSMD14, DNAJB2, SAT1, PSMA5, MRPS33, SVBP, NARS1, IMPDH2, TNNI2, MRPL57, HNRNPA2B1, RALBP1, SEC61G, ALDOC, USO1, CDH2, COX17, RPS15A, MAGOH, COX7A2, FXYD6, ADH4, DYNLRB1, SDHAF2, FTH1, NDUFA5, PGLS, ACO2, PSMA6, NOP58, AHSA1, BCAP31, MYL9, RPSA2, ATRX, SMARCE1, RPS23, RPS27A, EIF5, BZW2, COX7C, COPS9, RPL7A, GSTM3, RPS13, RPS12, MRPL28, GADD45B, EIF3D, EXOSC1, RPL19, ACTN2, TIMM10, EIF3A, POLR2I, RPL9, H2AZ2, PFDN6, EEF1B2, UQCR10, RPS4Y1, MYOZ2, RPL23, ATP6V0C, TMED2, ZC3H15, SH3GLB1, SH3BGRL, DBN1, TPT1, LDHB, RPL8, UBE2L3, RAB7A, TCP1, TNNT3, DNAJA2, FABP3, ENO1, POLR2F, POMP, SUMO2, NDUFS4, HYPK, NOP56, GADD45A, HSPB1, RPL27A, ACTG1, ATP5PB, UQCR11, PSMD12, ATP5MC1, EPRS1, PSMB2, RPL22, PPIL1, MRTO4, GTPBP4, DAD1, PDHA2, YWHAB, ILF2, RPL24, GADD45G, RPS11, SNRPE, ATP5MJ, PACSIN3, SUGT1, DYNC1H1, EBNA1BP2, EEF2
